Gene lists read by software from the paper's tables and supplementary files (Rummagene). Names were converted to human gene symbols, whatever the organism studied; row order is not kept.

Genes (16): SLC7A5 EIF4EBP1 MRPS7 ASNS SLC3A2 MTHFD2 BCAT1 CPO PRRX2 CEBPG SLC1A5 NARS1 ERO1A WARS1 CEBPB HMOX1
Column: 41556_2022_918_MOESM4_ESM.xlsx-Supplementary_Table_10-Supplementary_Table_10_List_of_ISR_target_genes_Fig_7
Caption: Supplementary Table 1: Full necropsy report. Supplementary Table 2: CAF differentially expressed genes from small B16F10 tumours. Supplementary Table 3: CAF differentially expressed genes from large B16F10 tumours. Supplementary Table 4: Significantly upregulated gene ontology terms enriched in WT CAFs from small tumours. Supplementary Table 5: Significantly upregulated gene ontology terms enriched in KO CAFs from small tumours. Supplementary Table 6: Genes used for CAF classification. Supplementary Table 7: List of vCAF-specific and mural-cell-specific gene markers. Supplementary Table 8: Significantly upregulated gene ontology terms enriched in LFBWT/WT compared with LFBΔ/Δ cells. Supplementary Table 9: Significantly enriched gene ontology terms in lungs from Atf4WT/WT compared with Atf4Δ/Δ mice. Supplementary Table 10: List of ISR target genes. Supplementary Table 11: List of randomly selected genes. Supplementary Table 12: Reagents used in the present study. Supplementary Table 13: Adenovirus and siRNAs used in the present study. Supplementary Table 14: Antibodies used in the present study. Supplementary Table 15: Cell lines used in the study. Supplementary Table 16: Primers used in this study. Supplementary Table 17: Mouse models used in this study. Supplementary Table 18: Specification sheet for the malignant melanoma with skin tissue array. Supplementary Table 19: Specification sheet for the pancreas cancer tissue array. Supplementary Table 20: Patient samples used in the present study

Genes (16): GYS1 LGALS3 GRB10 PMP22 SERPINF1 APBA3 IGFBP2 TNFRSF11B HIVEP2 RHOJ CLIC4 LONP1 PTX3 OSMR CCN4 NID2
Column: 41556_2022_918_MOESM4_ESM.xlsx-Supplementary_Table_10-Unnamed_1

Genes (14): TLL1 MTBP IQCB1 KBTBD6 NUF2 HDAC6 KIR3DL3 LYRM2 HTR3A TMCC1 ERLEC1 CDON THAP8 GLMN
Column: 41556_2022_918_MOESM4_ESM.xlsx-Supplementary_Table_11-Supplementary_Table_11_List_of_randomly_selected_genes_Fig_7

Genes (13): SCTR ZNHIT2 RHEBL1 RGS11 ECSIT GLP1R MSL3 GOLPH3 SHISAL1 ABHD14B STX11 HLA-G LHFPL5
Column: 41556_2022_918_MOESM4_ESM.xlsx-Supplementary_Table_11-Unnamed_1

Paper: PMC9203279
